Source: Rummagene, which extracts columns of genes from supplementary tables. Genes are given as human symbols even where the study used another organism, and not in the table's order.

Genes (40): NEXN, EGR2, CXCL12, DGCR8, TTLL7, ADTRP, PCGF5, STYK1, FBXL16, SYNPO2L, FBXO41, ACVR1C, DMGDH, SGIP1, OLFML1, H2AC20, GALNT12, CD70, PEAR1, STON1, BAMBI, PGAP4, FRY, TUBA4A, LRRC71, CXCL1, ATRX, H1-5, EXOC6, SMIM43, SCIN, CXCL2, RADX, KRTAP1-5, MANEAL, NSD2, TMEM130, CDA, PLCB4, NPR3
Column: cddis2013211x6.pdf-0-GeneSymbol
Caption: Click here for additional data file

Genes (44): CALD1, PERP, FANK1, ITIH3, CHCHD7, TCAIM, KANK1, KRTAP1-1, SUCLA2, DYNLT3, DBT, SLC1A1, ITIH5, GDAP1L1, RNF144B, RMDN2, SCAMP1, G0S2, PGAP4, CD177, GNPDA2, INA, EDN1, BATF2, CDCA7, PREPL, ABI3BP, LMOD1, KBTBD3, CLDN11, REEP2, STAU2, VPS13A, THAP2, CXCL2, AKAP9, ERGIC2, ELMOD2, MAN2A1, CYBRD1, TMEM245, AMN1, HSD17B6, ZDBF2
Column: cddis2013211x6.pdf-1-CHML
Caption: Click here for additional data file

Genes (41): XG, SLC22A23, SCAMP5, H2BC17, RMDN2, FAM107B, SEC62, H2BC13, EPDR1, DDAH1, H2BC9, SERINC1, PRRG1, UACA, MID1, TMEM106B, ARMCX3, SLC43A2, DPH3, PLEKHA1, H2BC12, DNAJB14, PGM5, SUGCT, KATNBL1, PBLD, SCAF11, ANTXR1, CHM, CACNA1G, AGL, SCOC, MYOZ3, PAPPA, MBNL2, TXNDC16, RNF141, CAB39L, KATNAL1, NSRP1, PHTF2
Column: cddis2013211x6.pdf-2-ZNF484
Caption: Click here for additional data file

Genes (45): ARHGEF28, ACVR2B, RAVER2, OSBPL8, RAMP1, MRAP2, TMEM47, CPNE7, EDNRA, RBM24, EGFL7, LEP, RND2, NEXN, TSGA10, FRZB, BDNF, ERICH5, ZFP2, GLCCI1, HMGN5, STAU2, SCOC, NPR3, ASAH1, OSTM1, XG, KIAA1958, SH3BGRL2, TMTC3, F11R, PCGF5, EXOC5, GOLGB1, PAGE2, TTLL7, PDE4B, GPR155, CEP126, FAM241B, FOXL2, PRUNE2, CAMK2N1, COLGALT2, CRYAB
Column: cddis2013211x6.pdf-3-TTC18
Caption: Click here for additional data file

Genes (40): PGM5, SSB, IGFBP7, EPAS1, TMEM123, RAB18, ENAH, PBLD, FER, MAN2A1, JUP, SATB1, FHOD3, CFAP206, GSTM3, ENPP4, ZNF14, ZNF415, TUBB2A, GALNT5, COBLL1, H2BC3, SUSD5, ODR4, LYRM7, PITPNC1, LBH, MSANTD4, GNPDA2, H1-2, GNAQ, HSD17B12, DDHD2, AGMAT, PGM2L1, H2AC8, RABGAP1L, YPEL5, ATRX, GSTM1
Column: cddis2013211x6.pdf-4-ZNF563
Caption: Click here for additional data file

Genes (43): RAB40B, CFAP299, HSD17B12, RNPC3, TRAM1, CD163L1, FER, KIF5B, RGPD5, FOXO1, ARSK, SLC6A13, ZFHX2, GCLM, TVP23B, GULP1, RABGAP1L, DNAJB14, FBLN5, SLC4A1, TIGAR, ENAH, STK17B, RECQL, ZNF527, SVEP1, MESP1, DSP, PIK3C2A, LEPROTL1, TWSG1, TUBA3C, CTSF, YOD1, ATP6V1H, CEP112, GAL, NDUFC2, HSP90AA1, CCDC186, TAX1BP1, CDH15, GPR20
Column: cddis2013211x6.pdf-5-AI263830
Caption: Click here for additional data file

Genes (44): REST, BRWD1, H2AC6, AASDHPPT, CYB5R2, LRRK2, BLZF1, ZNF320, RGS16, SLC16A2, BST2, EFNB3, SELENOW, SPECC1, TMTC3, METRN, SYNGR1, MBNL2, ODR4, STXBP6, USP53, NDUFAF4, NOD1, ARHGAP5, SLC29A1, CXCL12, PTPRB, TRIM47, SEC62, VPS37A, ERP44, PALM2AKAP2, DMXL1, ROBO4, SLC2A5, SCAF11, MOSPD2, B3GALNT1, SCP2, H2BC5, RELB, TMEM123, NEIL1, CADPS
Column: cddis2013211x6.pdf-6-BRP44
Caption: Click here for additional data file

Genes (46): GRIA3, RAD50, CPEB4, MOB1B, JAM2, LNPK, DUSP19, FZD4, H2BC14, FBLN5, MCAM, UBR3, LMCD1, COL14A1, NR2F1, CLK4, ITGAX, H2AC18, GNAQ, ELAPOR2, SCARA5, SLC8A1, DIXDC1, NOX4, GOLGB1, RND3, CD46, MAN1A2, HSP90AA1, CLIP1, MAP4K5, PTCRA, GOLGA4, NIPSNAP3B, MIPOL1, SCD5, SCRN3, H2BC15, CCDC81, OBSCN, SH3TC2, GRIA4, CEP63, H2BC11, OSTM1, GLIS1
Column: cddis2013211x6.pdf-7-POMC
Caption: Click here for additional data file

Genes (45): HASPIN, RAB27A, H4C3, PCDHB11, SUSD1, NXPH3, TMPO, BMI1, GSG1, SUCO, FMO5, ZC3H12A, CSDC2, CSTA, STXBP6, HIBCH, TNFAIP3, CABYR, SPECC1, SSTR2, SCD5, ELF4, H2BC26, MT1E, MANEA, PHOSPHO2, GAMT, CCDC126, MOSPD2, H4C13, ASCC3, WDR4, GFM2, ADGRA2, PATZ1, MTFP1, ATP6V1H, DST, RFTN2, CXCL8, CAMK1D, TGFB3, H4C2, ADGRG6, TSHZ1
Column: cddis2013211x6.pdf-8-DOCK7
Caption: Click here for additional data file

Genes (36): MPC2, GFM2, TEAD1, LSP1, ARB2A, ATP5IF1, ZNG1B, PPFIA3, NET1, HCLS1, EIF4A2, EPDR1, BPTF, HPS5, PCSK1, EIF5B, FBXL2, GALNT7, PDPN, HIGD1A, SLC40A1, SYNPO2, MOB4, POLR1F, TBC1D19, SERINC3, TM9SF3, SCAMP1, REEP5, ZFP90, MID1, ZNF285, PTAR1, ARID4B, EVI5, MBNL1
Column: cddis2013211x6.pdf-9-ZNF813
Caption: Click here for additional data file

Genes (43): KLHL7, ZNF578, H1-3, PALLD, MYH3, TNFAIP3, ZNF23, RIBC2, WDR76, ZXDC, CDC42EP4, MPDU1, CAMK2N1, ZNF91, KLHDC9, DDX39A, CCNF, IL4R, CDC45, EZR, H2AC7, ANKRD26, EP300, KIAA1549, SLC39A10, RNF6, SPC25, BCOR, NOL3, CLIC3, MICAL3, BBS7, TSPAN12, PTH1R, MRE11, ZNF25, NEMF, CCDC82, H4C4, NOX4, WDR4, DOT1L, HSD11B1
Column: cddis2013211x6.pdf-10-PTPRH
Caption: Click here for additional data file

Genes (41): PCYOX1, ELMOD2, ACADM, DNER, NDFIP2, CALHM5, DCUN1D1, ZMPSTE24, SYNPO2, RECK, ZNF404, RSRP1, RMDN1, TTC14, PTPN11, ACTR3B, STAU2, ZNF615, FZD5, TRPC1, RWDD4, PSG4, LYRM7, COX20, PUS7L, EDEM3, TOR1AIP2, MAN2A2, ZNF790, ZBTB33, MXD4, DSEL, PIK3IP1, CALU, USP47, PPA1, MAN1A2, BMI1, BBOF1, AHI1, DYNC2LI1
Column: cddis2013211x6.pdf-11-BM982349
Caption: Click here for additional data file

Genes (43): CHMP5, RNF128, AOX1, IL1B, UACA, DENND10, VPS41, OPA1, TTLL12, RRAGD, CCDC186, LSM2, FBXL4, PIBF1, GYPC, ZDHHC17, UBR3, RDH10, H2BC21, CHORDC1, RELN, LRRC2, H2AC18, PHACTR2, ELL2, SLC35A3, CD2AP, MKLN1, NHLRC2, OSTM1, FERMT3, FGF1, DYNC1LI2, MANEA, ZNF721, TMOD2, NIPAL2, BMI1, FAT4, PCMTD1, C1orf54, CEP290, TNFRSF10C
Column: cddis2013211x6.pdf-12-APOBEC3B
Caption: Click here for additional data file

Genes (44): PATZ1, NMD3, GTSE1, COG6, ZNF302, ARRDC4, LUC7L3, TAC4, HIBCH, METTL8, FANCC, PDPN, YIPF6, KATNAL1, ZNF449, CENPM, SCYL2, HSP90AA1, MYBL2, SAP18, HACE1, SLC1A1, KCTD15, PON2, PLK1, TFDP2, RNF20, NFKBIE, CAPZA2, BTRC, COA1, IDE, DNAJC10, NECTIN1, ZNF616, MYO10, CYP2U1, ANXA1, COL14A1, ARF1, ROBO4, THAP6, IER3IP1, MICALL1
Column: cddis2013211x6.pdf-13-C2orf37
Caption: Click here for additional data file

Genes (46): BTBD8, ADA, ZFC3H1, SLC35A3, TUBA4A, OSGIN2, STAT1, TGM2, ATOSA, CWF19L2, BFSP1, ARFIP1, ARHGEF4, SEC62, LRIF1, ZNF25, TCEAL9, RSRC2, RIF1, RRM2B, LRP8, GCNT3, GOLGA4, PCDHB8, NT5C2, ATP6V1A, CCPG1, KBTBD7, TLR4, INSIG2, ABHD1, PLAAT3, DDR1, HSPB1, MKLN1, DIPK1A, F8, VPS13A, ZNF600, PARG, VPS50, TNPO1, IKZF2, EPB41L1, GRK5, CMPK1
Column: cddis2013211x6.pdf-14-A_24_P195714
Caption: Click here for additional data file

Genes (45): HSPA4L, ATP2C1, ANKRD6, SESTD1, NDUFA5, KIF3C, FAM13B, PCDHB9, MAP1LC3B, AKAP11, ETFDH, H1-4, SORT1, DHX29, ALCAM, SOWAHD, DYNC1LI2, CCDC91, C19orf18, TNIK, UTP11, CANX, PEX3, HSPB1, GET1, TRPC4, NOL4L, MYO1B, PRPS1, VPS41, PLEKHH2, EEA1, NXPE3, DOCK4, RIDA, SUCLA2, GCC2, DYNC1I1, NR3C2, SEL1L, ERO1A, PPP6C, NUCB2, ARFIP1, CHML
Column: cddis2013211x6.pdf-15-NOSTRIN
Caption: Click here for additional data file

Genes (43): FPGT, CCPG1, GLB1L, CDCA3, IL15RA, RIN1, COL5A3, RAD50, DYNLT3, PRDM16, RBKS, ATP11B, CCSER2, TMED5, CDKN2C, TMEM255B, ZNF701, CCDC24, SLIT2, MRTO4, MPPE1, ABRAXAS1, SLFN11, CREM, MMP15, APC, CPNE2, SAMD9L, COL14A1, RANBP2, PPP2R5C, UBE2D1, C1QTNF6, PPL, GTSE1, DEPDC1B, IL4I1, SEC14L2, TICRR, EZH2, TMEM184C, SNAPC1, SLC71A1
Column: cddis2013211x6.pdf-16-ZC3HAV1L
Caption: Click here for additional data file

Genes (43): ELL2, H2AC25, UPF3B, JRKL, ATAD1, PRKCH, PPIG, NMD3, COPS2, RB1CC1, RABEP1, WDR47, KRR1, HECTD2, RASL11A, FZD4, CD72, CAP2, ZNF106, DCUN1D4, ACSL4, ATM, GPR155, DENND4A, GSKIP, LRP12, HSPB1, CCDC112, ZBTB41, KLHL24, MAP6, UTP14C, GLRX, MUS81, CSGALNACT2, SORT1, LTN1, TEX2, ADAP2, LYRM7, FAXC, CREBZF, BHMT
Column: cddis2013211x6.pdf-17-HIST2H2AB
Caption: Click here for additional data file

Genes (46): MRAS, WDCP, ASPH, PLCE1, ATP2C1, UFL1, HCST, MPDZ, CDKL2, KLF5, DPY19L4, TMEM187, DYNC2LI1, SMARCA1, DRC9, ATG4A, AP5M1, ANKRD1, CALM1, SLU7, HAS3, SERINC2, ZBED8L, FBXO3, PSEN2, LANCL1, TOR4A, TMX1, PINK1, SLC2A13, TM2D1, PIK3IP1, OFD1, EPAS1, MTERF1, PSG7, VAMP4, WFS1, ALPK2, GPALPP1, BNIP3L, ATP6V0E1, ZNF10, SLMAP, TRNT1, TUBD1
Column: cddis2013211x6.pdf-18-PGM2L1
Caption: Click here for additional data file

Genes (44): PTX3, ZMAT3, THBS2, SYNC, MAD1L1, NOP53, SFPQ, PIAS2, GPRASP2, TBC1D15, SYNRG, KCNG1, TNNT3, LNPEP, NCAPH, CDC42EP4, DECR2, CREM, PRR7, SKP1, DCTN6, PCNP, FNTA, RRM2, ARHGAP25, SREBF1, APOBEC3D, F2RL2, NIPSNAP3B, MZT2B, TM2D2, ORC4, OAF, SLC2A8, PSMB9, CETN3, UVSSA, INTS7, RGMA, ZNF20, MAP1LC3B, MPDU1, TRMT1L, CENPN
Column: cddis2013211x6.pdf-19-ZC3H7A
Caption: Click here for additional data file

Genes (45): GREM1, SLC38A2, GALNT1, TMEM135, ZNF280D, CYBA, ZNF577, BLOC1S2, HYCC1, POLK, ANKRD42, ZNF229, NIPSNAP3A, ZNF658, NANOS3, CISD1, RAB3GAP2, FKTN, ARID4B, RABEP1, MIB1, ZNF585A, PREPL, ITGB1, NMD3, KIF13B, BHLHE41, ROCK1, ZNF600, ZMYM2, ARL14EP, PLEKHA1, FBXO2, MLF1, ZNF665, GLS, CDC50A, KLHL7, BLTP1, CYP2U1, ATP11B, LRRC2, ELL2, DENND10, FAM117B
Column: cddis2013211x6.pdf-20-BC001783
Caption: Click here for additional data file

Genes (49): PLXNB3, SPAG9, DLD, FKBP1B, PPP2R2D, GTF2A1, MIA2, AK3, DNAJC25, NIPA1, GCC2, MAP1B, STRN3, SLU7, SMAD9, AASDHPPT, DCUN1D1, DOCK9, BHLHE23, ZNF567, SERINC2, RPS6KB1, CDC50A, NFYB, ZDHHC13, TGFBR1, REEP3, FAM199X, SCYL2, RAB18, PCDHB16, CSNK1G3, NUCB2, OXR1, MMP23B, MYL4, C3orf18, CYBRD1, MGST2, PJA2, TIGD2, LRP12, SREK1IP1, CHMP2B, ZNF761, ATP2C1, TRMT11, USP47, SETD7
Column: cddis2013211x6.pdf-21-ZNF439
Caption: Click here for additional data file

Genes (45): RAB3GAP2, SH3D19, CAB39L, CCDC78, NFE2L2, IL11RA, TNKS2, ZRANB3, BDKRB1, EPB41L5, KLHL15, KIAA0232, RAB1A, GIN1, BICC1, ALCAM, NUDT9, TSPYL1, NLRP1, NIPAL3, ABHD10, SNAPC3, VAMP7, PLEKHA7, SBDS, CLDND1, COL13A1, HELQ, TBL1XR1, RFTN1, LMO7, RLIG1, CAND1, CDCA3, RAB28, THSD1, ATF5, GNPTAB, ZNF160, GNB4, TWSG1, ABCC6, TKTL1, PLAA, PTEN
Column: cddis2013211x6.pdf-22-C21orf51
Caption: Click here for additional data file

Genes (45): HEPH, NABP1, IER2, UBE2C, IFITM1, SMPD2, CTNNAL1, MEIS2, TEDC2, LSAMP, BIRC5, LIN7A, THBD, COLGALT1, REEP3, MAP3K14, LZTFL1, DZIP1L, ZNF254, GFOD1, SLX1A, EZR, HIC1, DAB1, PLAU, PIMREG, TUSC1, PKMYT1, KCNN4, CCNB2, MTAP, ZNF138, RSF1, KCTD15, PPP1R12A, ZNF783, JUNB, MYO19, OAF, SKA3, MCM10, PLK1, FANCD2, NIBAN1, FGF2
Column: cddis2013211x6.pdf-23-ARHGAP28
Caption: Click here for additional data file

Genes (43): LPGAT1, HSP90AA1, STRN3, RAB6B, TFPI, KTN1, MAP4K3, FAM13B, HYAL3, PELI3, TLK1, SC5D, WDR26, TBC1D12, ERGIC2, BDH2, OAT, ZNF189, MCAM, CENPC, PTPN11, TRIP11, SLC31A2, DIO2, STXBP3, USO1, VPS13A, AKT3, SLC35G1, TXNRD1, FGD4, DAAM1, BLOC1S2, CD2AP, STK38L, ITGB1, LMBRD2, DNAJC21, RAB33B, CD9, HSPH1, GPC4, ICA1L
Column: cddis2013211x6.pdf-24-UCHL1
Caption: Click here for additional data file

Genes (47): ZNF177, IL17D, DZIP3, EMC2, SKIC3, ODF2L, COX11, KLHL24, CSRP2, DDX3X, PML, TANC1, CROT, UBL3, PFN4, BDNF, PIK3CB, HS2ST1, VPS13C, ECHDC1, SFRP4, P2RX5, BMPR1A, RWDD4, HBP1, FCGRT, TTC3, ATP6V1C1, SERINC2, ADH5, BLZF1, PRKAR1A, TUT7, MAP4K3, SCRN3, NUDT12, PHF3, ROCK1, RBM18, ME1, TRMT13, LYST, PAPSS1, PPP1R36, BCLAF1, CFAP263, SHOC2
Column: cddis2013211x6.pdf-25-THC2635591
Caption: Click here for additional data file

Genes (42): SOD1, BAG3, JKAMP, NABP1, MRAP2, PARP3, TTC8, ZFP90, GAMT, NFYB, MRPL42, EDEM2, SPRN, RANBP6, RIBC1, MTRES1, CDC6, SLC20A2, PHKB, UHMK1, BCHE, NHS, TSPAN2, GRSF1, WDR5, TWF1, RIT1, SBDS, FNDC3A, SRP54, S100A2, TOR4A, DEGS1, RIOK2, DCTN6, ELOC, ZNF283, C6orf89, SKP1, APOL3, CHMP5, PCBD1
Column: cddis2013211x6.pdf-26-RGS11
Caption: Click here for additional data file

Genes (47): AXL, SGO1, F2R, PKNOX2, CDCA8, PTTG2, LRRC8C, PTMA, FANCA, THEMIS2, CCDC9, CHST15, RIPK3, NSD2, GAS2L3, RAD54L, GFPT2, CDT1, ANPEP, KLF4, AEBP1, TONSL, ACKR3, PLCXD1, NETO2, BCL3, LAMA1, DCAF1, S100P, PHGDH, RPL22L1, CDC20, FLNB, TICRR, THSD4, RRM2, AHNAK, PTTG1, FBL, GAS7, TROAP, NRM, EIF4EBP1, NIBAN1, CENPN, BUB1B, RRAD
Column: cddis2013211x6.pdf-27-IGLL1
Caption: Click here for additional data file

Genes (44): KIFC1, CLEC14A, MUS81, RDH10, TMEM171, CDCA4, ZNF320, SERTAD4, LAMA1, SF3A1, SSPN, TP53INP1, H1-10, FLCN, OSBPL9, LACTB, DTYMK, FBL, GINS2, PPP1R14B, POC1B, ATAD3B, ECSIT, PTMA, NOL12, TTC32, TACC3, GNAI1, MYO6, NEK3, NSD2, SLC43A3, SPHK1, NFKBIA, SZRD1, CCDC28B, CCNA2, RAB3B, WDFY2, CACUL1, ETFRF1, TANC1, MYBL1, NT5C
Column: cddis2013211x6.pdf-28-SCN8A
Caption: Click here for additional data file

Genes (40): IGF1R, MYO6, ATE1, ZNF638, ZNF365, BOD1L1, PDE1A, CRYBG3, TRUB1, HLTF, PDCD4, ITGB1, ISCA1, ABAT, CLK1, CAPRIN1, FBXO30, ZNF84, RIF1, BHMT2, FOXO1, LARP1B, AP1S2, CREM, BIRC2, ANKRD29, TMCC1, POLK, YME1L1, SKAP2, MINPP1, JHY, CARF, CFAP97, PAPSS2, STOX2, ATAD1, TSNAXIP1, CDC40, PRKACB
Column: cddis2013211x6.pdf-29-ZNF268
Caption: Click here for additional data file

Genes (43): CUL5, ARV1, DNTTIP2, SPART, CELF2, PFKFB3, NLE1, ZNF23, POLI, EEA1, TMEM242, INHA, STEAP2, DNAJC21, ANKRD12, ZNF10, ZNF616, IKBIP, C10orf90, PRPS1L1, PRKG1, NFXL1, CEP120, TSNAX, SCAMP1, FAM174A, XPR1, KLHDC1, MTM1, CCDC87, NEMF, TPR, THNSL1, CAMSAP2, LCA5, ARL6, ZFYVE16, RABEP1, ZNF546, MACIR, CCDC112, RFK, CHIC1
Column: cddis2013211x6.pdf-30-BC035377
Caption: Click here for additional data file

Genes (49): GOLPH3L, OSCP1, ST3GAL2, TMEM50B, ZNF160, LPGAT1, CTSO, ACYP2, RAD17, SREK1IP1, GRIA3, SLC35G2, H2AC17, HAPSTR1, AP3M1, ARL8B, ACTC1, BMPR2, DYSF, SACM1L, CEP290, DDX3X, ZNF177, RAB5A, CMTM6, MTM1, CHCHD10, PLEKHG5, IGFBP4, AK4, CCDC12, ZUP1, SYNGR2, NKAIN1, OXR1, UBE2H, MAPRE1, STX6, LMBRD1, RALGAPA1, ORC4, BDH2, ZNF83, HSPA1A, THUMPD1, GLA, DSTN, BCL2L2, AZI2
Column: cddis2013211x6.pdf-31-BC056662
Caption: Click here for additional data file

Genes (48): ESPL1, AKR1E2, AP1G1, DEGS1, PTGER1, MMAA, KLHL8, CCDC127, IFI27L1, APOL1, NDC80, DDX3X, BLOC1S6, FBXO5, HASPIN, SLC25A37, MXRA5, ANAPC13, TCTN3, TICRR, RARG, LRRC17, ATP1B3, ARL8A, SPAG5, COPB1, GXYLT2, ASF1B, CENPO, PRIM1, WDR62, HOMER2, KIF22, CERS4, ELF4, ETS1, PLAAT4, PKMYT1, CDT1, ORC3, POLR1E, SLC38A5, NSD2, SOD1, RPL18A, HIC2, PRR7, SLC39A14
Column: cddis2013211x6.pdf-32-EXTL2
Caption: Click here for additional data file

Genes (39): MCEMP1, EGR1, GPC6, LSS, S100A10, ELK1, PLAUR, KIF4A, COL6A3, FAM20A, AKAP8L, CDCA2, PER2, SAPCD2, CYP7B1, PHF19, CCL2, TLN2, BLM, E2F2, ZNF587, RRAD, CNTNAP1, GINS4, OAS3, CCDC71, TEDC1, CDC25B, CCNB1, NAALADL1, LAPTM5, HMGA1, EBF2, FRMD4A, RGMB, IRF1, FAIM2, TBC1D8, TPM1
Column: cddis2013211x6.pdf-33-KRT18P46
Caption: Click here for additional data file

Genes (40): HNRNPD, TMEM242, KIF13B, ZNF112, CSGALNACT2, ZNF302, ANKRD42, PMM2, EIF3D, TCEAL4, RNF24, POGK, MNT, HEPH, DAAM2, AUNIP, RPL23A, CDCA4, DOCK4, SLC43A3, PRMT2IP, TOMM40, BFAR, SSBP4, WDR74, SMARCD1, RASIP1, H2AC20, CCDC121, ST6GALNAC4, CKS1B, ZNF703, UBE2E3, NDC80, IFI35, MAGED4, KIRREL1, FRA10AC1, PPP1R14B, CLDN14
Column: cddis2013211x6.pdf-34-ROR2
Caption: Click here for additional data file

Genes (43): CEP120, HKDC1, COMMD8, VPS13B, ZNF28, SREK1, C10orf88, ADGRB2, STRN3, FEZ2, INPP5F, SYNM, TMEM135, CALHM5, RABGAP1L, ACTRT3, STAM, PDCD4, LARP7, GDPD5, HEBP1, NPAS1, PPP1CB, EXOC5, NCOA4, RHOT1, CRNKL1, SLC4A4, PRKAR1A, CHUK, ACADSB, GLS, TTC33, SNX16, ATP5PB, MIA3, MMP15, MLLT11, RNLS, FGFR1OP2, ZFAND5, SLC23A2, USP12
Column: cddis2013211x6.pdf-35-AL050206
Caption: Click here for additional data file

Genes (37): CARNMT1, IVNS1ABP, DRC9, AP5M1, RASA1, TTC33, TASOR, TXNDC9, PDE1A, XRN1, FZD6, DAPK1, LIN7C, DICER1, ATP9A, IDI1, ZHX1, ANKRD12, EIF4EBP2, BBX, CPD, KCNAB1, OSBPL1A, PMF1, CERT1, C4orf33, KCND2, EXOC6B, GOLT1B, ANXA3, ZDHHC2, NSUN6, ZNF461, DCP2, VGLL3, CEP97, SLC71A1
Column: cddis2013211x6.pdf-36-ZNF667
Caption: Click here for additional data file

Genes (47): CUL4B, TAF7, BLOC1S6, ZCWPW1, RAD18, LNPEP, UHRF1, NAPEPLD, NUDT18, COPB2, RCN2, NBR1, MCRIP2, CNST, PTPN11, VPS37C, CETN2, PCBP4, RB1, ZNF425, ADH5, CAND1, RPRD1A, ZFP28, MICU3, CCNDBP1, SNX3, RHOQ, LRP6, PDRG1, H2AJ, RPLP0, ANKS6, ZNF383, GOPC, DHRS7B, ITGB1, PIK3C3, RSPH3, CASP5, TMEM184C, TARS3, NLRC3, SLC67A1, TBC1D8B, ZNF222, TOM1L2
Column: cddis2013211x6.pdf-37-SEC63
Caption: Click here for additional data file

Genes (42): SSU72, CENPH, ITGA5, TICAM1, MLPH, INPP5B, DDX17, THG1L, SRRT, SCARA3, MCM7, TCF19, NCAPD2, CENPA, CGNL1, CCR10, SMARCB1, SFRP2, WDFY2, RCC1L, CHTF18, SOD2, DHRS13, GABRE, TEF, SUV39H1, FOXM1, EWSR1, KIF20A, PLA2G2A, MCAT, MAML1, KHDRBS3, HAUS7, AEBP1, TEAD4, GGT5, PPIL2, SPSB1, SETD1A, TBC1D16, INPP1
Column: cddis2013211x6.pdf-38-EXO1
Caption: Click here for additional data file

Genes (46): SRSF4, CIT, OTUD6A, PRC1, RFLNA, PLEKHF1, ATAD3B, FOSL1, DUS3L, MCM5, AMOTL1, SPSB1, TAF1C, LMBR1L, H2AX, ZNF500, DTL, SOCS1, TTC17, HAS1, HDHD5, SBNO2, POC1A, COL8A2, CHKB, SPC24, H3-3B, FAIM2, PCSK5, EIF3F, NGEF, HNRNPUL1, PRELID2, PPAN, DENND1A, FOXRED2, ENOSF1, POLD1, DLG3, NFIB, TRO, RNF220, TOE1, SSRP1, LY6E, RNASEH2A
Column: cddis2013211x6.pdf-39-THC2506246
Caption: Click here for additional data file

Genes (42): SLC4A3, CLK1, EFHD2, GTF2IRD2, PRRG1, ZNF644, NCOA4, DNAAF4, GADD45B, BDP1, PPFIBP2, GMFB, AMOTL1, USP9X, MFSD12, ZDHHC20, MACROD2, ZMYM6, HOXC8, H2AC12, FEM1C, MTERF1, SLC22A5, TBK1, ACOX1, ZNF628, CCND1, TOR3A, ANKIB1, H2AC14, CABLES1, CEP120, HGS, SLC4A4, ACADSB, SFR1, DNAJC21, MYCBPAP, GCC2, PKD2, TULP3, S100A16
Column: cddis2013211x6.pdf-40-DHX37
Caption: Click here for additional data file

Genes (37): DYNLRB2, CPEB4, TBC1D24, SNX4, HLA-DMA, TERF1, COL13A1, HEXIM2, COQ10B, CHD6, TMEM121, SLK, NKIRAS1, SVEP1, MAP3K1, SLF2, SLC39A3, SACS, SELENOT, B3GNT2, ZNF226, KIFBP, TMX3, SLC25A46, PIK3R1, ZNF550, CSNK1G3, ZDHHC13, NFYB, PRRG1, PRPS1, CPE, BAG4, RPGRIP1L, PAIP2, OSBPL2, ZNF207
Column: cddis2013211x6.pdf-41-HISPPD1
Caption: Click here for additional data file

Genes (46): TIMM23, CPSF4, SUMO1, TTC3, GGPS1, WDR7, THUMPD1, MAP3K20, DHRS12, CLIP4, GPC2, UBXN8, PDK2, CTAGE6, RPS3, CLCC1, UNKL, PCYOX1, ZNF625, IRS2, TERF2IP, ZNF160, RMDN3, RPLP0, RNF130, AGPAT2, TLE5, TTC21B, DZIP3, CTAG1A, SCN3A, CLN6, TMEM50A, H2AJ, AIG1, OMA1, YWHAG, RALBP1, ZNF189, ARL1, PPIL4, ARMCX3, AZI2, TMEM86A, ZNF573, DNAI4
Column: cddis2013211x6.pdf-42-CCAR1
Caption: Click here for additional data file

Genes (43): UBE2S, CDC25A, GIT1, TAP1, SF1, SREBF1, LETM1, SMAP2, ALYREF, MCUB, NOC2L, S1PR2, FIRRM, COL6A2, CDKN3, SF3A1, CNDP2, MDM4, CDC50B, WWTR1, CHTF18, SRRT, PBK, SAFB, PLEKHF1, KLF3, FAM107A, RFC2, DTNA, GPR157, FRMD4A, KRT3, WWC3, SYNE3, DDX11, RHBDL2, TNFRSF6B, DHRS2, EWSR1, BORA, SLC8B1, IGFBP6, GRTP1
Column: cddis2013211x6.pdf-43-A_24_P933372
Caption: Click here for additional data file

Genes (39): KIF2C, UBE2S, UBE2T, SLC25A37, POP1, BARD1, MKNK2, SV2A, GRWD1, ALDH9A1, FANCE, BIN1, MVB12A, STMN3, TSKU, RPS16, CLEC14A, NUSAP1, C8orf58, KIAA1614, H2AZ2, CTDNEP1, PFAS, IMPDH2, TK1, COLEC12, TOR2A, CTHRC1, EIF3L, CCNI, SHPK, HERPUD2, EHMT2, NDN, PIM3, ST6GALNAC3, ITPRIP, SPRYD4, FOXJ2
Column: cddis2013211x6.pdf-44-NES
Caption: Click here for additional data file

Genes (42): YAF2, MAD2L2, RIGI, ARID5B, HSD17B1, ZNF85, SLC39A6, ETAA1, CYGB, EIF3F, THOC2, HAUS6, SAR1A, JAZF1, TRAK2, CTR9, ABRAXAS2, HTR1F, ZBTB20, SIRT4, ATP11B, SMARCD3, CPZ, LCOR, MYL4, NCKAP1, ESPNL, ZNF451, GSKIP, OGG1, PPP1CB, GARIN1B, YBEY, TCEAL8, WDR74, CFL2, ZNF37A, FBXW7, TM9SF3, PIF1, TLR4, BRMS1L
Column: cddis2013211x6.pdf-45-RCE1
Caption: Click here for additional data file

Genes (39): KLHL2, TMEM167B, HELB, RASSF4, SACS, ATG5, THUMPD1, EAF1, ZNF219, OBSL1, PRKAB2, ADK, CFAP206, ATP6V1C1, SNX3, LPCAT2, GABPA, SLK, BEX3, RHCE, DUSP1, NCF2, CCDC7, QPCT, SC5D, YTHDF3, NIPAL2, PRR16, RAB2A, SAT1, UBA6, TMEM68, DNAI3, ADAM9, SPIN3, VPS13B, SAMD4A, IFT54, TSPAN3
Column: cddis2013211x6.pdf-46-PLAG1
Caption: Click here for additional data file

Genes (46): UBE2W, CMTM6, PLEKHF2, C1GALT1C1, SBSPON, ATF2, DZIP3, BRWD1, KLHL15, NSUN3, TMEM267, ATP5MK, RP2, SPR, TCEAL2, CASD1, PDE1A, AGPS, HK2, REV1, PTBP3, PGRMC1, DHRS7B, COX7B, LDHD, BET1, TAS1R1, BIRC6, SLC35G2, PA2G4, TRAF3, GTF2F2, MBD4, CISD1, SCFD1, HTR2A, TRMT1, LARP4, TBL1XR1, RABGGTB, CNN3, TSPAN6, PAOX, RRP9, DUSP10, CHD9
Column: cddis2013211x6.pdf-47-TRPM7
Caption: Click here for additional data file

Genes (34): ANKRD13D, PCNX2, IGLL1, MXD4, STARD7, ZSWIM3, POLE2, PSRC1, ACOX1, ADORA2A, NOTCH1, ZNF583, RBFA, RAB5A, ACOT13, NCS1, LTV1, PEX19, MIB1, CHMP2B, GNPTAB, MTRES1, PSMD10, STK39, FANCG, MPP1, PPP1CB, DDX3X, RPLP0, TMEM9B, PDXK, STN1, SYNE3, CYB561
Column: cddis2013211x6.pdf-48-RAB21
Caption: Click here for additional data file

Genes (35): MUS81, HPS4, MCF2L, TJP2, BACE2, CDC25C, POC1A, GTF3C2, WNT5B, CXCL12, GGT5, SPDYE1, EIF3L, FLNB, MAF, ENTPD6, FRMD5, THSD4, TRIB3, PCOLCE, RNF220, ROBO3, NSUN4, ANP32B, TCF19, PFAS, SHCBP1, POLD1, FEN1, TRIM25, CIRBP, GJC1, NFIX, NUF2, CKS2
Column: cddis2013211x6.pdf-49-DNAJB5
Caption: Click here for additional data file

Genes (34): TRAF7, MRPL30, NCAPG2, HYI, ING5, TOR1AIP2, URB2, MED16, CNOT12, SLIT3, ELAVL1, DDB1, HNRNPUL1, TMCO6, TOR3A, FXYD5, PTN, DHRS2, RTTN, QRSL1, GJC2, DCPS, IPO5, SH3PXD2B, ANAPC1, KHDRBS1, SORBS3, MAP2K5, SNRPA, PRCC, HNRNPD, ETV4, TNNT1, HMGA2
Column: cddis2013211x6.pdf-50-FAM86C
Caption: Click here for additional data file

Genes (45): SHLD2, TAF1C, TLK1, SPTBN4, SNRPA, DNAJB4, TTC7A, TMTC3, MOSPD1, MPHOSPH10, DOCK7, RGPD5, WASHC4, AGO2, NECAB3, SPEN, ZCCHC10, SUB1, SET, ILF3, SERHL2, ARHGEF1, TMEM102, TXNDC9, SERPINI1, UBE2S, PLRG1, PKN2, MAP4K5, ADAMTSL5, EP400, PSEN2, BMPR1A, H3C3, CAPN15, ZNHIT6, HDGF, NR2C2AP, RGCC, RPGRIP1L, FNBP1L, NKAPL, ROCK2, STX10, CYB5R1
Column: cddis2013211x6.pdf-51-H19
Caption: Click here for additional data file

Genes (38): FBXW7, DORIP1, HLA-DMA, PPFIBP2, CYP2W1, ROCK2, MORF4L2, BMPR1A, RCAN2, RANBP2, GPRASP3, ANKRD44, ZBTB1, ZFP1, WDR44, ZNF432, ZNF284, DCAF6, KRCC1, TBCEL, VPS37A, G3BP2, KIF16B, ADAP2, PLA2R1, TCEAL1, ATOH8, LMBRD2, KCNMB4, DNAJB4, REEP3, TPM1, FAXDC2, MEIS3, PAGR1, ZNF136, ZMYM6, FBXO3
Column: cddis2013211x6.pdf-52-CD8A
Caption: Click here for additional data file

Genes (50): ADRA1B, ARL17B, SPMIP6, BLOC1S6, H2AC15, RNGTT, LANCL1, INPP5F, NADK2, H2AZ1, OPA1, TLR4, BCAS2, QPCT, YPEL2, TACR2, JMJD1C, GMFG, PA2G4, UBE2H, CDK17, ZC3H8, TIMM17A, ATR, ACYP2, ANKRD24, RBM34, FBXO32, MALT1, NDUFC2, ITIH1, PDE1A, PAFAH1B2, H2AC11, MFAP1, NUBPL, QPRT, BLOC1S5, POLR2K, AHI1, NEK1, AP3M1, UBR1, RSRP1, ANKIB1, RAB1A, FYTTD1, DEPP1, ACOT8, SENP5
Column: cddis2013211x6.pdf-53-C20orf102
Caption: Click here for additional data file

Genes (43): PAFAH1B1, VWA5A, EEF1D, ZNF488, TRIB1, ZNF283, UPRT, MBIP, TNFAIP2, POGK, CDC42BPA, ZFAND2A, NFE2L1, HSDL2, PA2G4, MAP3K2, KIF3B, RABGGTB, SLC36A4, IFI27L1, ATL1, TIMM23, MR1, CIRBP, RARS2, RSU1, CFAP184, ZSCAN10, TGFB1, EMG1, FASTKD1, CHMP4B, ZYG11B, TMEM263, EXOC8, LYSMD2, GPN2, MRPL50, MYO9B, SMYD4, SPACA9, SEC22B, ENTR1
Column: cddis2013211x6.pdf-54-CDH10
Caption: Click here for additional data file

Genes (39): TRAIP, PDGFRA, DNMT1, RNF185, ASPN, HNRNPUL1, PRR5, BIN1, CC2D1A, CDC42EP2, FEN1, GLI3, RDH5, URM1, SIX2, CADPS2, PPP1CA, EIF4B, BACE2, PCOLCE2, ECM1, IL17RA, MAPKAPK3, ASPM, SACK1D, PPP1R26, TRIO, NID1, ARHGEF26, THEMIS2, FLT3LG, CIRBP, HPSE, SF3A1, DDX11, MAGOH, FHL3, MRRF, DPP9
Column: cddis2013211x6.pdf-55-DTX2
Caption: Click here for additional data file

Genes (41): CEP72, ATG16L2, LRIG1, IL34, CHAF1A, MAP3K20, FYRD1, NLRC5, CMTM7, CARD10, TNFSF9, OGT, FAM193A, KRT18, MTHFR, ATP13A2, RIN3, ADSL, PDXK, TOE1, NAV2, LIG1, CDCA2, ADGRG6, IL32, UBTF, APOL3, PSME1, CHAF1B, PAQR4, KCNJ15, MAD2L1, FRA10AC1, BIN3, RHEBL1, MND1, NCAPH2, ADGRA2, STK11, CREG2, IMPA2
Column: cddis2013211x6.pdf-56-THC2512180
Caption: Click here for additional data file

Genes (36): PPP1CA, SNRPB, TNXB, FOXK1, CHST6, PCSK9, DPYSL3, DLGAP5, SLC2A14, RAD23A, PWWP2A, DCLK1, CCAR2, SLC25A22, CDH13, SH2B3, BATF3, FAM20A, TADA2A, VPS37B, ATG7, CFB, IL17RD, BUB1, ANKHD1, C11orf68, FGD1, NEFM, TCF3, ZNF697, TCOF1, PAICS, RARG, KRT18, EXOSC8, CEP89
Column: cddis2013211x6.pdf-57-GNAZ
Caption: Click here for additional data file

Genes (40): ELL, HACD1, AP4M1, PILRB, ENKD1, ZNF358, KCNK1, NXT1, SRRT, SLC39A6, YJU2, FAF1, GPATCH3, SFXN1, ADGRA3, NFIB, GPR176, OGDH, EEF1D, RBM15, NUP85, EP400, PLEKHH3, TADA2A, BCL2L12, QRSL1, PQBP1, CNTROB, ARID3B, RAB2A, TOMM40, JOSD1, A2M, DNAJC17, HNRNPH2, METRNL, NR2C2AP, METTL17, H3C15, SIRT6
Column: cddis2013211x6.pdf-58-C7orf48
Caption: Click here for additional data file

Genes (41): NME5, CCND1, ZNF493, C8orf48, NAV3, PPM1K, RAB7B, METTL15, LGTN, AP1AR, REV3L, ZNF92, MICALL2, UPF3A, RGCC, PIGZ, PRPF18, GLS, LRP8, ACACA, GASK1B, PRP4K, RENBP, CKS1B, RAD17, DDX17, RNF103, ATF6, TBC1D23, CORO2B, SLFN12, ELL3, INHBA, CREBL2, RAB11FIP2, ATP6V1A, PARVA, NEDD1, NCBP2, RGPD5, FAM171B
Column: cddis2013211x6.pdf-59-GGTLA4
Caption: Click here for additional data file

Genes (49): ATP6V1G1, EXOC1, LNPK, TRMT1L, CAMK2G, BNIP2, PSTK, RECK, SERTAD4, ATP13A3, MLLT3, ARL6IP5, UPF2, LARP4, CNTN3, SPINT2, RBBP4, YIPF5, RWDD1, CKS1B, PM20D2, SLF2, TNFSF12, AP1AR, RAB11A, PIGB, RASSF3, TIGAR, VPS26A, ITFG1, MREG, IKZF5, ZNF180, PIGK, NT5DC1, TWF1, CASP4, CCDC66, DNAJC13, SLC35E3, PTGR2, ZNF585A, CUL4B, TPM2, TAB3, EPB41L1, SNCG, GLYCTK, BBX
Column: cddis2013211x6.pdf-60-RCOR3
Caption: Click here for additional data file

Genes (45): TNFRSF10A, ZNF625, PANK1, RDX, TWSG1, TTPAL, MALT1, MR1, POLR1F, AFTPH, CD248, CREG1, VEZT, LRRC20, SYNGR2, STK39, PTPRJ, UBE2D2, GTF2IRD2, HSF2BP, ADAMTS5, CPD, TSPAN13, OMA1, NAA38, PDHX, ST13, OXTR, GTF2I, BBS10, ELL, GTF2F2, NDUFAF1, HECA, RHOQ, CCDC124, MLF1, POLR1C, RBAK, TEKT4, DNAH14, DICER1, CRIP2, CCT6B, SMIM29
Column: cddis2013211x6.pdf-61-SLC30A9
Caption: Click here for additional data file

Genes (52): DHODH, TMEM200B, MGA, MOAP1, ARL2BP, NF2, VHL, CAPZA1, PHF19, GPATCH4, MTCH1, PES1, EMG1, NELFE, SLU7, PTCD2, WAPL, EIF4EBP2, RBMS3, KLHDC1, ADAT2, POLR3GL, GLO1, IFT52, ATG7, LZTFL1, EIF4B, BCL2L11, TRIM63, RAP1A, YEATS2, CASP4, SLC29A3, TLE2, SBSPON, FLRT2, EXOC2, NDFIP1, FAM120B, ZNF613, RTCA, IFT56, TTC7A, PTGR3, PUM3, RBM15B, MCCC1, ZNF283, NAP1L1, DYNC1I2, PPAN, MDH1
Column: cddis2013211x6.pdf-62-LOC134145
Caption: Click here for additional data file

Genes (36): PAN2, GSDMD, TIMELESS, KLHL7, PTN, JMJD6, MKNK2, ADAMTSL1, CAMSAP1, STK24, ZBTB24, MTFR2, NLRC5, PRKDC, SF3B3, ENPP1, MCF2L, MLKL, HYI, WWC3, ILF3, RHBDL2, ZMIZ2, UHRF1, OSR1, HAS2, DHPS, PRG4, SALL2, HNRNPA1, L3MBTL2, RPL39L, NFKBIZ, CYP21A2, IL1A, GADD45G
Column: cddis2013211x6.pdf-63-SNAPC4
Caption: Click here for additional data file

Genes (41): FLNA, OSMR, COL6A1, EXOSC8, IL21R, AKR1A1, FKBP5, BLMH, ROBO3, ZNF689, SORCS2, RFC5, DVL3, CKAP2L, CDC25A, SLC25A37, PTMA, RGMB, TNXB, TYMS, ILKAP, EML3, TNFAIP6, PSMB8, C3, ETS1, XPNPEP2, MBOAT1, TRIOBP, ZNF783, PAQR4, NAB1, SEMA7A, CCDC86, MAN2C1, PITPNA, PRSS36, TLN2, CUBN, EXOSC2, ITPR3
Column: cddis2013211x6.pdf-64-MOV10
Caption: Click here for additional data file

Genes (37): MOB3C, LAMA1, MVK, ALPK1, CTDSP1, COPZ1, WASF2, GP6, DIS3L2, H3C15, RRP1, PTPN23, FHIP1B, H3C8, DDX54, STK24, USP42, UTP14A, POLR1D, SGCG, ARL4C, NAB2, SMIM12, SFSWAP, KLF3, MTAP, H3-3B, NFKB1, SCLY, ALYREF, FAM156A, SCAF4, QTGAL, ANXA2R, ZCCHC3, ATAD3A, ZFPM2
Column: cddis2013211x6.pdf-65-WDR34
Caption: Click here for additional data file

Genes (41): RAB3B, ATP10D, ZRANB2, LAMTOR3, PITPNA, CCNG2, CDC37L1, UBE2Q2, ZNF195, MAPK8, CLTRN, ARHGAP29, EIF4EBP2, COBLL1, MAP1S, TRMT11, NOC3L, DENND1A, BEND3, CELF2, FLRT3, GLRB, ZNF761, RNFT2, YIPF4, SEMA3A, NUP42, AKAP7, DOK1, RHOQ, ZRANB1, HGD, CEP350, NEDD4, GAN, GATD1, HACD2, KITLG, CDC42EP3, RNF14, DCUN1D3
Column: cddis2013211x6.pdf-66-LOC391387
Caption: Click here for additional data file

Genes (43): SLC25A20, KCNS3, SAT1, SLTM, ABCB10, CASP8AP2, C2CD2, LARP4, CREBL2, PHTF2, TXNDC9, PRR14, DNAJB9, BAIAP2, ANAPC16, B4GALNT1, KRT33B, YTHDC1, WDR45, CRYZ, RICTOR, ME1, ZNF596, MAML1, HNF1B, FNDC11, HAUS6, ZCCHC7, ACACA, FAM177A1, PAPSS2, UBE2B, SWAP70, FANCM, SAMD9, WBP4, ITGAV, CDC42SE1, NHERF2, RBM34, ERCC6L2, BBS10, JCAD
Column: cddis2013211x6.pdf-67-KIDINS220
Caption: Click here for additional data file

Paper: PMC3702285 (part 1 of 6)
